Paper: PMC13665743
Gene lists read by software from the paper's tables and supplementary files (Rummagene). Names were converted to human gene symbols, whatever the organism studied; row order is not kept.

Column: v1.xml-Table_2-Gene
Genes (7): DSCAM KCNJ6 DYRK1A GRIK1 SYNJ1 APP MAPT
